Paper: PMC10799327
Gene lists read by software from the paper's tables and supplementary files (Rummagene). Names were converted to human gene symbols, whatever the organism studied; row order is not kept.

Column: zrad146_supplementary_data.docx-1-Gene
Genes (5): APC BRAF KRAS NRAS TP53
